Paper: PMC10864427 (part 3 of 3)
Gene lists read by software from the paper's tables and supplementary files (Rummagene). Names were converted to human gene symbols, whatever the organism studied; row order is not kept.

Column: 262_2024_3627_MOESM6_ESM.pdf-44-Gene_ID
Genes (43): PPP1R27, PPP2R1B, PPP2R3A, PPP2R5C, PPP4R1, PPP4R3A, PPP4R3B, PPP6C, PPP6R1, PRAC2, PRDM15, PRDM16, PRDM4, PRDM6, PRDX2, PRDX3, PRDX6, PRKACB, PRKCB, PRKCZ, PRKD3, PRKDC, PRKG1, PRL, PRLHR, PRLR, PRMT6, PRMT7, PRMT9, PROC, PROCR, PROM1, PRORP, PROS1, PROSER3, PRPF19, PRPF39, PRPF40A, PRR14L, PRR19, PRR22, PRR27, PRRC2C

Column: 262_2024_3627_MOESM6_ESM.pdf-45-Gene_name; 262_2024_3627_MOESM6_ESM.pdf-45-Gene_ID
Genes (39): PRRC2C, PRRT3, PRRT4, PRUNE2, PRXL2A, PSAP, PSD, PSD3, PSEN1, PSMA1, PSMA6, PSMD2, PSMD4, PSMD5, PSMD7, PTCD2, PTCD3, PTCH2, PTGER3, PTPN13, PTPN22, PTPN3, PTPN4, PTPRG, PTPRJ, PTPRM, PTPRN2, PTPRU, PUF60, PUS10, PWWP2A, PXDC1, PXDN, PXK, PYGO1, QRICH2, QSER1, RAB14, RAB17

Column: 262_2024_3627_MOESM6_ESM.pdf-46-Gene_name; 262_2024_3627_MOESM6_ESM.pdf-46-Gene_ID
Genes (45): RAB17, RAB22A, RAB27A, RAB36, RAB37, RAB38, RAB39B, RAB3B, RAB3GAP2, RAB42, RAB43, RAB7A, RABGEF1, RABL2A, RABL6, RAC2, RAD50, RAD51AP1, RAD51D, RALGPS2, RALYL, RAN, RAP2B, RAPGEF2, RAPGEF3, RAPGEF5, RASAL2, RASGRP2, RASSF2, RASSF6, RB1, RBBP6, RBBP9, RBL1, RBM12, RBM28, RBM33, RBM47, RBP2, RBPJ, RC3H1, RCAN2, RCBTB2, RCC1L, RCC2

Column: 262_2024_3627_MOESM6_ESM.pdf-47-Gene_name; 262_2024_3627_MOESM6_ESM.pdf-47-Gene_ID
Genes (44): RCC2, RD3, RDH10, RECQL4, RECQL5, REG1B, REL, RELB, REST, RET, REV3L, REXO1, REXO2, RFC1, RFC4, RFX1, RFX3, RGL1, RGS12, RGS18, RGS21, RGS22, RGS5, RGS6, RGS9BP, RHO, RHOA, RHOU, RIC1, RIMBP2, RIMKLB, RIMS2, RIN3, RIOK2, RIOK3, RIPOR2, RIT2, RMC1, RMDN1, RNF103, RNF112, RNF126, RNF149, RNF17

Column: 262_2024_3627_MOESM6_ESM.pdf-48-Gene_name; 262_2024_3627_MOESM6_ESM.pdf-48-Gene_ID
Genes (40): RNF183, RNF20, RNF207, RNF208, RNF213, RNF216, RNF217, RNF26, RNFT2, RNPC3, RNPEP, RO60, ROR1, ROR2, RORA, RP1L1, RPA2, RPAIN, RPAP2, RPH3A, RPL22L1, RPL23, RPL3, RPL34, RPL37, RPP14, RPS2, RPS6KA4, RPS6KB1, RRBP1, RRP1B, RSAD2, RSBN1, RSF1, RSU1, RTKN2, RTN4RL2, RUBCNL, RUFY3, RUFY4

Column: 262_2024_3627_MOESM6_ESM.pdf-49-Gene_name; 262_2024_3627_MOESM6_ESM.pdf-49-Gene_ID
Genes (46): RUNDC3B, RUNX1T1, RUNX2, RUSC2, RUVBL1, RUVBL2, RYR1, RYR2, S100A1, S1PR3, SAFB2, SAMD3, SAMD5, SAP130, SAP18, SASS6, SAV1, SAYSD1, SBF1, SBSN, SCAF11, SCARA5, SCARB2, SCD, SCFD1, SCHIP1, SCIN, SCML1, SCN11A, SCN2A, SCN4A, SCNN1A, SCP2, SCPEP1, SCUBE2, SCYL2, SDC3, SDF4, SDHB, SEC14L3, SEC16A, SEC24A, SECISBP2L, SEL1L, SELENOS, SELPLG

Column: 262_2024_3627_MOESM6_ESM.pdf-50-Gene_name; 262_2024_3627_MOESM6_ESM.pdf-50-Gene_ID
Genes (41): MNMIP1, SEMA3C, SEMA3D, SEMA3E, SEMA6A, SEMA6C, SENP1, SENP6, SEPHS1, SEPTIN7, SERINC3, SERPINA9, SERPINC1, SERTAD2, SESTD1, SET, SETBP1, SETD4, SETD7, SETDB1, SEZ6L, SF3B3, SFMBT1, SFN, SGK1, SH2D3C, SH2D4A, SH3BP5, SH3KBP1, SH3PXD2B, SHC2, SHC4, SHE, SHISA5, SHISA6, SHISA7, SHKBP1, SHOC1, SHOC2, SHROOM3, SHROOM4

Column: 262_2024_3627_MOESM6_ESM.pdf-51-Gene_name; 262_2024_3627_MOESM6_ESM.pdf-51-Gene_ID
Genes (47): SHTN1, SI, SIAE, SIGLEC15, SIGLEC7, SIK2, SIPA1, SIRPB2, SIRT5, SIX1, SIX5, SKP1, SLAMF1, SLAMF8, SLC11A2, SLC12A2, SLC12A4, SLC12A6, SLC14A2, SLC15A2, SLC16A1, SLC16A2, SLC16A4, SLC16A7, SLC17A4, SLC17A5, SLC17A6, SLC18A2, SLC19A1, SLC19A2, SLC20A2, SLC22A4, SLC22A5, SLC23A3, SLC25A21, SLC25A27, SLC25A3, SLC25A46, SLC26A5, SLC26A6, SLC26A9, SLC29A1, SLC2A4RG, SLC30A10, SLC30A7, SLC35A3, SLC35D1

Column: 262_2024_3627_MOESM6_ESM.pdf-52-Gene_name; 262_2024_3627_MOESM6_ESM.pdf-52-Gene_ID
Genes (46): SLC35E1, SLC35E3, SLC35F6, SLC38A1, SLC38A11, SLC38A7, SLC45A1, SLC45A4, SLC4A2, SLC4A4, SLC4A9, SLC50A1, SLC5A1, SLC5A10, SLC5A12, SLC5A9, SLC6A15, SLC6A4, SLC6A7, SLC7A1, SLC7A11, SLC7A13, SLC7A9, SLC8A1, SLC8A3, SLC9A1, SLC9A2, SLC9B2, SLCO4A1, SLFN13, SLIT1, SLIT2, SLITRK1, SLITRK2, SLMAP, SMAD2, SMAD7, SMAD9, SMARCA2, SMARCA4, SMARCA5, SMARCC1, SMARCC2, SMARCD3, SMARCE1, SMC5

Column: 262_2024_3627_MOESM6_ESM.pdf-53-Gene_name
Genes (44): MTCL2, MTCL3, SMC6, SMCHD1, SMCR8, SMG1, SMG5, SMG7, SMG8, SMIM13, SMIM29, SMOC2, SMPD2, SMU1, SMYD3, SMYD4, SNAPC1, SNCB, SNRNP200, SNRNP48, SNRPF, SNTA1, SNTG1, SNTN, SNUPN, SOBP, SOCS1, SOD2, SON, SORBS1, SORBS2, SORCS1, SORCS2, SORCS3, SORL1, SOX13, SOX2, SP6, SP8, SP9, SPAG5, SPATA1, SPATA6, SPCS3

Column: 262_2024_3627_MOESM6_ESM.pdf-53-Gene_ID
Genes (43): MTCL2, MTCL3, SMC6, SMCHD1, SMCR8, SMG1, SMG5, SMG7, SMG8, SMIM13, SMIM29, SMOC2, SMPD2, SMU1, SMYD3, SMYD4, SNAPC1, SNCB, SNRNP200, SNRNP48, SNRPF, SNTA1, SNTG1, SNTN, SNUPN, SOBP, SOCS1, SON, SORBS1, SORBS2, SORCS1, SORCS2, SORCS3, SORL1, SOX13, SOX2, SP6, SP8, SP9, SPAG5, SPATA1, SPATA6, SPCS3

Column: 262_2024_3627_MOESM6_ESM.pdf-54-Gene_name
Genes (43): DENND2B, SPDYE1, SPIDR, SPIN1, SPIN3, SPIN4, SPOCK1, SPOP, SPPL2A, SPRED1, SPRED2, SPSB1, SPSB2, SPSB4, SPTA1, SPTAN1, SPTBN1, SPTBN4, SPTBN5, SPTY2D1, SPZ1, SRCAP, SRD5A3, SRFBP1, SRGAP1, SRGAP2, SRP14, SRP19, SRPK2, SRPRA, SRRM1, SRRM4, SRSF11, SRSF12, SSBP4, SSC5D, SSH1, SSH2, SSR1, SSRP1, SSX2IP, SSX3, ST3GAL1

Column: 262_2024_3627_MOESM6_ESM.pdf-54-Gene_ID
Genes (44): DENND2B, SPDYE1, SPIDR, SPIN1, SPIN3, SPIN4, SPOCK1, SPOP, SPPL2A, SPRED1, SPRED2, SPSB1, SPSB2, SPSB4, SPTA1, SPTAN1, SPTBN1, SPTBN4, SPTBN5, SPTY2D1, SPZ1, SRCAP, SRD5A3, SRFBP1, SRGAP1, SRGAP2, SRP14, SRP19, SRPK2, SRPRA, SRRM1, SRRM4, SRSF11, SRSF12, SSBP4, SSC5D, SSH1, SSH2, SSR1, SSRP1, SSX2IP, SSX3, ST3GAL1, ST6GALNAC3

Column: 262_2024_3627_MOESM6_ESM.pdf-55-Gene_name; 262_2024_3627_MOESM6_ESM.pdf-55-Gene_ID
Genes (48): ST7L, ST8SIA4, STAB2, STAM, STARD8, STAT3, STEAP1B, STEAP3, STIM2, STIP1, STK26, STK32A, STK4, STK40, STRADA, STRBP, STUM, STX12, STX1B, STXBP4, STXBP5L, SUCO, SUFU, SUMO1, SUPT3H, SUPT6H, SUPV3L1, SURF4, SUSD1, SUSD3, SUSD6, SUZ12, SV2A, SV2C, SWAP70, SYAP1, SYBU, SYCE1, SYCP3, SYMPK, SYNCRIP, SYNE1, SYNPO, SYNPO2, SYPL1, SYPL2, SYT1, SYT13

Column: 262_2024_3627_MOESM6_ESM.pdf-56-Gene_name; 262_2024_3627_MOESM6_ESM.pdf-56-Gene_ID
Genes (46): CRIPTO3, SYT17, TAB1, TAB3, TAF1B, TAF2, TAF6L, TAF9B, TAGLN, TANC1, TANC2, TANK, TAPT1, TARS1, TARS3, TATDN2, TAX1BP3, TBC1D12, TBC1D14, TBC1D22B, TBC1D5, TBC1D9B, TBCCD1, TBCK, TBKBP1, TBL1X, TBL3, TBX2, TCF19, TCF21, TCF23, TCF25, TCF7, TCF7L2, TCL1A, TCL1B, TCTA, TDRD7, TEAD2, TEAD3, TENM3, TENT5A, TERF2, TESK2, TET1, TET2

Column: 262_2024_3627_MOESM6_ESM.pdf-57-Gene_name; 262_2024_3627_MOESM6_ESM.pdf-57-Gene_ID
Genes (46): TET3, TFAP2B, TFCP2L1, TFDP2, TFE3, TFEC, TFRC, TGFBI, TGFBR1, TGIF1, TGIF2, TGM2, TGM5, THAP1, THAP10, THBS1, THBS3, THEM5, THOC1, THOP1, THSD4, THUMPD1, TIA1, TICAM1, TICRR, TIGD6, TIMM44, TINAG, TIPARP, TIPIN, TJAP1, TJP2, TKT, TLCD5, TLK1, TLL1, TLN2, TLR2, TM2D1, TM9SF2, TMCC1, TMCC3, TMCO4, TMED10, TMEFF1, TMEFF2

Column: 262_2024_3627_MOESM6_ESM.pdf-58-Gene_name; 262_2024_3627_MOESM6_ESM.pdf-58-Gene_ID
Genes (45): PGAP6, TMEM123, TMEM127, TMEM135, TMEM145, TMEM154, TMEM171, TMEM18, TMEM184B, TMEM192, TMEM201, TMEM202, TMEM214, TMEM222, TMEM245, TMEM247, TMEM259, TMEM26, TMEM35B, TMEM38B, TMEM51, TMEM62, TMEM64, TMEM87B, TMEM94, TMEM9B, TMPO, TMPRSS12, TMPRSS13, TMX2, TNFAIP1, TNFAIP2, TNFRSF10B, TNFRSF11A, TNFRSF17, TNFSF10, TNFSF4, TNKS2, TNN, TNNT2, TNRC6A, TNRC6B, TNS1, TNS3, VMA12

Column: 262_2024_3627_MOESM6_ESM.pdf-59-Gene_name; 262_2024_3627_MOESM6_ESM.pdf-59-Gene_ID
Genes (45): TOMM20, TOMM40L, TOP1, TOP3A, TOPBP1, TOPORS, TOR1AIP1, TP53, TP53BP1, TP53I3, TP53INP1, TP63, TPD52, TPMT, TPRG1, TPTE, TRAF1, TRAK1, TRANK1, TRAPPC10, TRAPPC2, TRAPPC6B, TRAPPC9, TRDN, TRHDE, TRIM13, TRIM14, TRIM2, TRIM38, TRIM54, TRIP11, TRIP13, TRIQK, TRMO, TRMT10B, TRMT11, TRMT44, TRMT61A, TRNAU1AP, TROAP, TRPM2, TRPM3, TRPM6, TRPM7, TRPS1

Column: 262_2024_3627_MOESM6_ESM.pdf-60-Gene_name; 262_2024_3627_MOESM6_ESM.pdf-60-Gene_ID
Genes (46): IFT56, IFT70A, TRPS1, TRPV1, TRPV6, TSC1, TSGA10IP, TSHZ2, TSPAN13, TSPAN14, TSPAN16, TSPAN17, TSPAN9, TSPEAR, TSSK6, TTC13, TTC28, TTF1, TTLL7, TTYH3, TUBA1B, TUBGCP3, TULP3, TXLNA, TXNL4B, TYW1, UBA6, UBALD1, UBE2A, UBE2C, UBE2E1, UBE2F, UBE2G2, UBE2H, UBE2J1, UBE2L3, UBE2V2, UBE3B, UBE4A, UBFD1, UBP1, UBQLN4, UBR4, UBR5, UBXN10, UBXN2A

Column: 262_2024_3627_MOESM6_ESM.pdf-61-Gene_name; 262_2024_3627_MOESM6_ESM.pdf-61-Gene_ID
Genes (48): UFC1, UGCG, UGDH, UHMK1, UHRF1, ULBP1, UMODL1, UNC13B, UNC5B, UNC5D, UNCX, UQCC3, UQCRB, UQCRC2, UQCRHL, USH2A, USP14, USP15, USP18, USP19, USP2, USP24, USP34, USP35, USP36, USP40, USP47, USP48, USP8, USPL1, UST, UTP18, UTP20, UTP4, UTP6, UTS2R, VAMP1, VAMP4, VANGL1, VASP, VAV1, VCP, VDAC2, VGLL2, VGLL4, VIPR1, VIRMA, VIT

Column: 262_2024_3627_MOESM6_ESM.pdf-62-Gene_name; 262_2024_3627_MOESM6_ESM.pdf-62-Gene_ID
Genes (41): DYNC2I1, VMA21, VPS13A, VPS13C, VPS13D, VPS26B, VPS35L, VPS37B, VPS41, VPS8, VPS9D1, VRK2, VRTN, VSIG10, VSTM5, VTI1B, VWA1, VWC2, VWC2L, VWDE, VXN, WBP1, WDCP, WDFY2, WDFY3, WDHD1, WDPCP, WDR1, WDR12, WDR18, WDR20, WDR24, WDR36, WDR41, WDR44, WDR55, WDR7, WDR70, WDR73, WDR81, WDR83

Column: 262_2024_3627_MOESM6_ESM.pdf-63-Gene_name; 262_2024_3627_MOESM6_ESM.pdf-63-Gene_ID
Genes (43): WDR87, WDR90, WIF1, WIPF3, WIPI2, WNK1, WNK2, WRAP53, WRN, WTAP, WWC2, XDH, XIAP, XK, XKR6, XPA, XPNPEP1, XPOT, XRCC2, XYLB, YAF2, YARS2, YBX1, YEATS2, YKT6, YWHAZ, ZBED1, ZBTB10, ZBTB21, ZBTB34, ZBTB37, ZBTB4, ZBTB40, ZBTB44, ZC3H18, ZCCHC7, ZCWPW2, ZDHHC18, ZDHHC3, ZEB2, ZFAND5, ZFHX4, ZFP1

Column: 262_2024_3627_MOESM6_ESM.pdf-64-Gene_name; 262_2024_3627_MOESM6_ESM.pdf-64-Gene_ID
Genes (42): ZBTB35, ZFP14, ZFP28, ZFP36L2, ZFPM2, ZFR, ZFYVE9, ZGLP1, ZGRF1, ZHX1, ZKSCAN1, ZKSCAN8, ZMAT3, ZMYM3, ZMYM4, ZMYM6, ZMYND12, ZMYND8, ZNF157, ZNF175, ZNF207, ZNF211, ZNF213, ZNF236, ZNF250, ZNF286A, ZNF292, ZNF331, ZNF354A, ZNF365, ZNF391, ZNF410, ZNF420, ZNF436, ZNF438, ZNF445, ZNF462, ZNF469, ZNF488, ZNF500, ZNF502, ZNF512

Column: 262_2024_3627_MOESM6_ESM.pdf-65-Gene_name
Genes (43): ZNF513, ZNF516, ZNF527, ZNF548, ZNF572, ZNF575, ZNF576, ZNF583, ZNF587, ZNF606, ZNF610, ZNF611, ZNF621, ZNF628, ZNF639, ZNF652, ZNF655, ZNF664, ZNF682, ZNF697, ZNF7, ZNF704, ZNF708, ZNF711, ZNF738, ZNF740, ZNF772, ZNF780A, ZNF791, ZNF81, ZNF836, ZNF839, ZNF883, ZNF90, ZNRF3, ZNRF4, ZP1, ZPLD1, ZSCAN21, ZSCAN29, ZSWIM8, ZSWIM9, ZZEF1

Column: 262_2024_3627_MOESM6_ESM.pdf-65-Gene_ID
Genes (42): ZNF513, ZNF516, ZNF527, ZNF548, ZNF572, ZNF575, ZNF576, ZNF583, ZNF587, ZNF606, ZNF610, ZNF611, ZNF621, ZNF628, ZNF639, ZNF652, ZNF655, ZNF664, ZNF682, ZNF697, ZNF7, ZNF704, ZNF708, ZNF711, ZNF738, ZNF740, ZNF772, ZNF780A, ZNF791, ZNF81, ZNF836, ZNF839, ZNF90, ZNRF3, ZNRF4, ZP1, ZPLD1, ZSCAN21, ZSCAN29, ZSWIM8, ZSWIM9, ZZEF1

Column: 262_2024_3627_MOESM7_ESM.pdf-0-HUGO_Symbol
Genes (48): AASDH, ABCA10, ABCA6, ABCG1, ABHD11, ABL2, ACAP3, ACCS, ACP2, ACSL6, ACTL7A, ACTR5, ADAM12, ADAM29, ADAM8, ADCY10, ADCY9, ADGRL1, ADK, ADRA2A, AGFG1, AHCYL2, AHI1, AKAP13, AKAP17A, ALDH9A1, ALK, ALMS1, ALPK3, AMER3, ANAPC5, ANGPTL3, ANK2, ANK3, ANKRD44, AP3M2, APAF1, ARFGEF1, ARHGAP26, ARNT2, ATAD2B, ATG13, ATIC, ATMIN, ATP5F1B, AURKC, B3GNT5, B4GALNT4

Column: 262_2024_3627_MOESM7_ESM.pdf-1-HUGO_Symbol
Genes (50): BBC3, BCL2L11, BCOR, BEST1, BHLHE41, BLM, BLZF1, BRAF, BRCA1, BRWD1, BRWD3, BTBD18, BTNL9, BUB1B, C10orf120, C1orf56, C4orf54, C8orf34, C9orf72, CA9, CAAP1, CACNA1A, CACNG6, CAMSAP3, CARF, CASTOR1, CASZ1, CC2D1A, CCDC158, CCDC171, CCDC39, CCDC6, CCDC85A, CCDC88A, CCR6, CD109, CD177, CDC14A, CDH8, CDHR3, CDKL3, CEBPB, CENPC, CEP57, CERCAM, FAM194C, NEBL, SAMTOR, TOP6BL, YJU2B

Column: 262_2024_3627_MOESM7_ESM.pdf-2-HUGO_Symbol
Genes (49): CFP, CHD1L, CHD9, CHPF2, CHRNA1, CIITA, CLCN2, CLEC3A, CLPB, CMPK2, CNTNAP5, COL24A1, COL27A1, COL4A3, COL6A3, COL6A5, COPZ2, CPS1, CREBRF, CREG1, CRLF3, CSMD3, CSTF3, CXorf38, CYBB, CYP1A2, CYP4V2, CYTH4, DALRD3, DARS2, DCD, DCLRE1C, DDX21, DDX41, DDX53, DENND5A, DGKI, DGKQ, DHRS4, DIAPH1, DIDO1, DIRAS3, DMXL1, DNAAF1, DNAJC10, DNAJC30, DOC2A, DOCK4, DOCK6

Column: 262_2024_3627_MOESM7_ESM.pdf-3-HUGO_Symbol
Genes (50): DOP1A, DPY19L1, E2F8, EAF2, EBF1, ECE2, ECPAS, EFCAB6, EFHC1, EGFL6, EHBP1, EMC1, EPHX2, EPYC, ERBB2, ERG, ERICH6, ETV5, EVPL, EYS, F8, FAM114A1, FAM13B, FAM162A, FBLN1, FBN1, FBXO4, FCSK, FER1L6, FES, FGA, FGD2, FGF3, FKBP14, FKBP15, FLNA, FLOT2, FMN1, FMNL2, FMO1, FNDC1, FOLH1, FOXL1, FREM2, FUT4, FYCO1, G3BP1, GABRR2, GAD1, SACK1A

Column: 262_2024_3627_MOESM7_ESM.pdf-4-HUGO_Symbol
Genes (49): DRC9, GALNT16, GALR1, GATM, GCNT2, GFRA1, GFRA3, GIMAP7, GIMAP8, GINS3, GJB1, GK2, GLI2, GLIPR1L2, GLRX3, GMEB1, GNB2, GP5, GPA33, GPR162, GPRIN2, GSDMB, GTPBP8, GUCY1A1, HBD, HCFC2, HDAC5, HELQ, HERC1, HFM1, HIP1, HIPK3, HIVEP2, HK1, HKDC1, HSD17B13, HSPA2, IDH1, IFT172, IFT88, IGSF10, IKZF3, IL17D, IL7R, INSM1, IQSEC2, IRAK3, IRS2, QTMAN

Column: 262_2024_3627_MOESM7_ESM.pdf-5-HUGO_Symbol
Genes (48): ITCH, ITGA1, ITGA5, ITGB4, ITGB6, ITPR2, JMJD1C, KANK4, KAT5, KCND1, KCTD4, KIAA0319, KIF11, KIF13B, KIF16B, KIF1B, KIF3C, KIT, KLB, KLF17, KLK1, KLLN, KNL1, KNTC1, KPRP, L1TD1, LCOR, LLGL2, LONP2, LPA, LPIN3, LRCH1, LRFN5, LRP1, LRP11, LRRC40, LRRC41, LTBP4, LYG1, MACF1, MAFG, MAGEE1, MAP1LC3B, MAP2K5, MAP4, MAP4K5, MAP7D3, MAP9

Column: 262_2024_3627_MOESM7_ESM.pdf-6-HUGO_Symbol
Genes (43): LY86, MAPK8IP1, MAST2, MAST4, MAZ, MBOAT2, MCM2, MDH1B, MED16, MED24, MEPE, MFSD6, MGA, MID1, MIIP, MLANA, MMP1, MOV10L1, MPEG1, MROH1, MROH2B, MROH8, MRTFB, MT3, MTERF1, MTRF1L, MX2, MYH15, MYL11, MYO18B, MYO9A, NAB2, NAGA, NAT10, NBEAL1, NDUFV3, NEDD4, NEK1, NEK8, NR3C2, NRG2, NT5C2, NT5DC4

Column: 262_2024_3627_MOESM7_ESM.pdf-7-HUGO_Symbol
Genes (50): NUP214, NXF1, NYAP2, OMD, OOSP1, OR13C8, OR2L13, OR51B5, OR51E1, OR51I2, OR6C68, OSBPL1A, PAFAH1B2, PAM, PAPOLG, PAQR6, PARP1, PATZ1, PCDH10, PCDH18, PCDHGA5, PCDHGC4, PDE4C, PER3, PEX1, PEX11A, PHLDB1, PICALM, PIEZO2, PIGG, PIK3CA, PKD1L1, PLCB1, PLEKHH2, PLEKHJ1, PLEKHS1, PLSCR4, PM20D2, PMFBP1, PMS1, PODXL2, POLA1, POLD2, POLR3A, POU2F2, PPP1R12B, PPP1R9B, PRAMEF1, PRDM15, PRKCE

Column: 262_2024_3627_MOESM7_ESM.pdf-8-HUGO_Symbol
Genes (49): PANX1, PROZ, PSD4, PSKH1, PSKH2, PSMD6, PSMD8, PTBP3, PTGES2, PTGS2, PTPN1, PTPN13, PTPN18, PTPN4, PTPRB, PTPRE, PTPRR, PTPRU, PYGO1, RAB14, RABGAP1L, RAD50, RAG1, RANBP2, RAPGEF2, RBFOX3, RBMX, RBP3, REV3L, RGL3, RHOBTB3, RIF1, RIMS1, RINT1, RIPOR2, RMC1, RMDN1, RNF103, ROPN1, RP1, RPAP2, RPL9, RPS19BP1, RPS6KC1, RRBP1, RTN2, RUFY2, RYR3, SAT1

Column: 262_2024_3627_MOESM7_ESM.pdf-9-HUGO_Symbol
Genes (45): AFG2A, SBF2, SBNO1, SBSPON, SCGB1A1, SCNN1G, SEC14L2, SEC23B, SEC24A, SEMA4D, SF3B3, SGCE, SH2D4A, SH3BP4, SH3D19, SHANK2, SHOC1, SHOX2, SHPK, SIN3A, SIPA1L3, SKOR1, SLC11A2, SLC30A8, SLC35G6, SLC45A3, SLC46A1, SLC8A2, SLCO1B1, SLCO2A1, SLCO5A1, SLFN11, SLFN14, SMARCAL1, SMC2, SMCO1, SMG1, SMG7, SNRNP200, SNX21, SNX32, SORD, SOS1, SPATA2L, SPECC1L

Column: 262_2024_3627_MOESM7_ESM.pdf-10-HUGO_Symbol
Genes (48): SPG11, SPG7, SPRYD3, SPTBN1, SPTSSA, SRA1, SRPK1, STAC2, STAT5A, STOX1, STXBP5, SUCO, SULT6B1, SYT1, SYTL4, SYVN1, TAX1BP1, TBC1D17, TBC1D19, TBXA2R, TDRD7, TEDC1, TEP1, TEX15, TEX55, TFIP11, TGFBR3, THOP1, TMC8, TMEM185B, TMEM266, TMEM39A, TMPRSS15, TMPRSS6, TNC, TNFRSF25, TNPO3, TP53, TP53TG5, TRAF3IP2, TRAF5, TRRAP, TSC2, TSC22D4, TSHZ2, TSNARE1, TSPOAP1, TTC21B

Column: 262_2024_3627_MOESM7_ESM.pdf-11-HUGO_Symbol
Genes (49): TTC9, TTLL13, TXNRD2, UBAP2L, UBASH3A, UBR4, UGT2A2, UQCRFS1, UROC1, USH2A, USHBP1, USP19, USP28, USP31, USP34, USP37, USP47, USP51, UTP20, VCL, VEGFC, VLDLR, VPS13A, VPS13B, VPS13C, VPS37D, VPS45, VRTN, VSX2, WDR4, WNK2, WNK4, YES1, ZC3H10, ZC3H4, ZFHX3, ZFHX4, ZFP41, ZFPL1, ZFPM1, ZIC4, ZIM2, ZKSCAN5, ZMYND12, ZNF274, ZNF322, ZNF326, ZNF366, ZNF385B

Column: 262_2024_3627_MOESM7_ESM.pdf-12-HUGO_Symbol
Genes (12): ZNF41, ZNF420, ZNF432, ZNF502, ZNF521, ZNF541, ZNF550, ZNF568, ZNF644, ZNF649, ZNF827, ZSCAN18

Column: 262_2024_3627_MOESM8_ESM.pdf-0-HUGO_Symbol
Genes (50): A4GALT, ABCA13, ABCA2, ABCC5, ABCG4, ABHD17A, ABLIM2, ABLIM3, ACAP3, ACCS, ADAMTS13, ADAMTS17, ADAMTS3, ADCY10, ADCY9, ADGRA2, ADGRG7, ADGRL1, AFTPH, AGAP3, AGL, AGPAT3, AGRN, AICDA, AIPL1, AK2, ALKBH6, AMIGO3, AMT, ANGPTL7, ANK2, ANKFY1, ANKIB1, ANKRD33, ANKRD52, ANO8, ANPEP, AOC1, APAF1, APOA2, AQP3, ARHGAP10, ARHGAP20, ARHGEF1, ARHGEF11, ARHGEF15, ARID1A, ARMC12, BMAL2, DMPK

Column: 262_2024_3627_MOESM8_ESM.pdf-1-HUGO_Symbol
Genes (48): ASXL2, ATAD3B, ATP2B3, ATXN1, ATXN3, AVIL, B4GALT6, BANF1, BBS7, BCKDHA, BCL9, BCLAF1, BRAF, BRD3, BTN3A2, C17orf67, C2CD3, C2orf42, C5orf15, C7, CACNB4, CALCOCO1, CAMTA1, CAPN2, CASKIN2, CASTOR2, CCDC110, CCDC71, CCKBR, CCN2, CCNI2, CD1D, CD59, CDC27, CDC42, CDH15, CDH19, CDHR1, CDHR2, CDHR4, CDKN2AIP, CELSR3, CEMIP, CEP70, CGAS, CHAT, CHD1, ZNG1A

Column: 262_2024_3627_MOESM8_ESM.pdf-2-HUGO_Symbol
Genes (52): CHERP, CHST3, CIC, CILP2, CIT, CIZ1, CLEC10A, CLIP3, CLPX, CLYBL, CNOT1, CNST, CNTNAP1, COCH, COL17A1, COL27A1, COL5A2, COPA, COPB2, CPNE3, CPNE7, CR1, CRACR2B, CRELD1, CRY1, CRYBG1, CSAD, CSMD1, CSMD2, CSMD3, CSPP1, CTAGE9, CTNNA2, CTR9, CYP1A2, CYP3A7, CYYR1, DACT2, DAGLA, DAGLB, DCAF8L1, DCHS1, DDB1, DDI1, DDX1, DDX3X, DENND5A, DENND5B, DHRS7, DLD, DMRT3, DNAH1

Column: 262_2024_3627_MOESM8_ESM.pdf-3-HUGO_Symbol
Genes (52): DNAJA1, DNASE1, DNM1, DNMT3B, DOC2A, DOCK1, DOCK2, DOCK7, DPH5, DSG3, DUSP10, DUSP7, DYNLL1, ECEL1, ECHDC3, EEF1AKMT1, EEF2KMT, EFNB2, EFTUD2, EHD2, EIF3L, EIF4G3, EIF5A, ELMO2, ELP5, EMC1, ENTPD6, EPB41L2, EPC1, EPG5, EPHA4, EPHB2, EPPK1, EPS8, ERCC1, ERCC3, ERCC6, ERG28, EXOC3, EXOC8, EYA1, EYA4, F11R, FAM13B, FAM161B, FAM25G, FAM3A, FANCE, FARP1, FBN1, FHIP1B, FHIP2A

Column: 262_2024_3627_MOESM8_ESM.pdf-4-HUGO_Symbol
Genes (52): FBN1, FBN3, FBXO11, FCER2, FCHO1, FCRL4, FGD3, FGF6, FGF7, FLII, FLNB, FMNL3, FMOD, FOXA1, FOXD2, FOXP4, FOXRED2, FRMD1, FRMPD1, FSD2, FZD2, GAA, GAB1, GABPA, GAL3ST4, GAREM1, GATA5, GCNT1, GET4, GJA4, GLI2, GLMP, GNAI2, GPC6, GPR34, GRAMD1B, GREM2, GRM5, GRTP1, GSTK1, GTF3C1, GTF3C6, GTPBP2, H1-7, HCFC1, HCN2, HDAC9, HECTD2, HELZ2, HERC1, HIP1R, HIVEP2

Column: 262_2024_3627_MOESM8_ESM.pdf-5-HUGO_Symbol
Genes (50): BLTP1, DRC9, ELAPOR1, HMHB1, HOXA1, HOXA9, HRCT1, HRH3, HSPG2, HUWE1, IDH2, IFRD2, IFT140, IGSF11, IKZF1, IL17RD, IL36RN, IMMT, ING3, INPP5K, IQSEC1, IRF1, IRX2, ITGA9, ITGAV, ITGB1BP2, ITGB6, ITM2C, JPH2, KATNBL1, KCNAB1, KCNC3, KCTD6, KDM4C, KDM6B, KIAA1671, KIF26A, KIFC2, KIT, KLF9, KLHDC2, KLHL18, KLHL4, KMT2A, KNG1, KRI1, KRT24, KRT35, KRTAP26-1, KSR1

Column: 262_2024_3627_MOESM8_ESM.pdf-6-HUGO_Symbol
Genes (49): L3HYPDH, LAMA4, LAMB1, LATS1, LHCGR, LINGO1, LMNTD1, LMTK3, LRP1B, LRR1, LRRC37A3, LRRC7, LRRC9, LRRFIP2, LRSAM1, LSR, LTC4S, LUC7L3, LY75, LYG2, LZTS2, MACC1, MACF1, MAFB, MAGED1, MAN2A2, MAP6, MAPK6, MAST1, MC4R, MCAT, MCM3AP, MCM7, MDH1B, MECOM, MFAP1, MFSD1, MGAM, MGAT3, MGAT5B, MICALL2, MMP12, MRPS31, MSTO1, MTA3, MTHFD1L, MUC17, MYH7B, MYLK

Column: 262_2024_3627_MOESM8_ESM.pdf-7-HUGO_Symbol
Genes (52): MYO18A, MYO18B, MYO5A, MYO7A, NAIF1, NAT10, NCOA7, NDUFA11, NF1, NFAM1, NHLH1, NINL, NOD1, NR1I2, NRAS, NRBF2, NSMCE4A, NSUN4, NT5C1A, NT5DC1, NTN4, NUAK2, NUP85, NUTM2F, NXPH3, OBSCN, OR10G3, OR13D1, OR4C16, OR51I2, OR5B17, OSGIN2, P2RX1, PAMR1, PARP2, PCDHA5, PCDHA7, PCDHB1, PCDHGA2, PDS5A, PER2, PEX5, PGAP1, PGBD4, PGM3, PHB1, PHF7, PIGT, PIK3C2B, PIP5K1C, PITPNM2, PJA2

Column: 262_2024_3627_MOESM8_ESM.pdf-8-HUGO_Symbol
Genes (48): PKD1L2, PKN1, PKP4, PLA2G4C, PLCB3, PLCH1, PLEKHG3, PLOD3, PLPP3, PLXNC1, PMF1, PNPT1, POLD2, POLE, POLQ, POLR2A, POU5F2, PPFIA1, PPIH, PPM1M, PPP1R27, PPP4R1, PPP6R1, PRDM16, PRDX2, PRDX3, PRKCZ, PRKDC, PRLHR, PRMT6, PRMT7, PRMT9, PRPF19, PRRC2C, PRRT4, PSD, PTCD2, PTCD3, PTGER3, PTPN3, PTPRG, PTPRJ, PWWP2A, PXDN, PXK, RAB38, RAB3GAP2, RASGRP2

Column: 262_2024_3627_MOESM8_ESM.pdf-9-HUGO_Symbol
Genes (45): RBL1, RD3, RECQL4, RECQL5, REST, RET, RHO, RIC1, RIOK3, RNF126, RNF208, RNF26, RNPEP, ROR1, RPAP2, RPS6KA4, RPS6KB1, RRBP1, RYR1, RYR2, SAP18, SASS6, SCN11A, SCN2A, SCN4A, SCUBE2, SEL1L, SELENOS, SELPLG, SEMA6C, SEPHS1, SEPTIN7, SEZ6L, SHC4, SHKBP1, SLC12A4, SLC16A4, SLC22A4, SLC22A5, SLC25A3, SLC26A6, SLC26A9, SLC2A4RG, SLC30A10, SLC30A7

Column: 262_2024_3627_MOESM8_ESM.pdf-10-HUGO_Symbol
Genes (52): SLC9A1, SMARCC2, SMG8, SMIM29, SNTA1, SON, SORCS3, SPAG5, SPDYE1, SPOP, SPPL2A, SPSB1, SPSB2, SPTA1, SPTAN1, SPTBN5, SRPRA, SSC5D, SSH2, SSX3, STEAP3, STRBP, SUCO, SUPT6H, SUSD1, SV2A, SYNE1, TAF6L, TANC2, TATDN2, TBC1D9B, TBKBP1, TBL3, TCF25, TDRD7, TEAD3, TESK2, TET3, TGM2, TGM5, THEM5, THOC1, TICRR, TIGD6, TIMM44, TJP2, TLN2, TMCO4, TMEM145, TMEM171, TMEM201, TMEM259

Column: 262_2024_3627_MOESM8_ESM.pdf-11-HUGO_Symbol
Genes (49): IFT70A, TMEM26, TMPRSS12, TMX2, TNFAIP2, TOMM40L, TOPBP1, TP63, TRANK1, TRHDE, TRIM14, TRNAU1AP, TTC13, TTLL7, UBQLN4, UBR5, ULBP1, UMODL1, UNC13B, UNC5B, UNCX, UQCRC2, UQCRHL, USH2A, USP14, USP18, USP19, USP36, UST, VGLL2, VPS13A, VPS8, VSIG10, VWDE, VXN, WDFY2, WDR18, WDR24, WDR81, WDR83, WIPI2, XDH, XIAP, XPNPEP1, YBX1, ZBTB21, ZBTB34, ZCCHC7, ZFP14

Column: 262_2024_3627_MOESM8_ESM.pdf-12-HUGO_Symbol
Genes (17): ZFP28, ZGLP1, ZMYM6, ZNF213, ZNF236, ZNF438, ZNF469, ZNF500, ZNF611, ZNF628, ZNF7, ZNF791, ZNRF3, ZNRF4, ZSWIM8, ZSWIM9, ZZEF1

Column: 262_2024_3627_MOESM9_ESM.pdf-0-Gene_Name
Genes (36): ACP2, ADGRL1, AHCYL2, ATIC, ATP5F1B, BHLHE41, CC2D1A, CEP57, CRLF3, DIAPH1, EAF2, FAM13B, FCSK, FLNA, G3BP1, GLRX3, H3C3, HK1, IFT88, MAP1LC3B, MAP4, PARP1, PATZ1, PPP1R9B, RUFY2, SBF2, SEC14L2, SERHL2, SHPK, SMG7, TAX1BP1, TBC1D17, TFIP11, TNPO3, USP31, WNK4

Column: 262_2024_3627_MOESM9_ESM.pdf-1-Gene_Name
Genes (15): AASDH, ACTR5, ADK, HSPA2, LRRC41, MAFG, MAZ, NAGA, PICALM, POLD2, RABGAP1L, RIF1, RMDN1, TDRD7, ZNF326

Column: 262_2024_3627_MOESM11_ESM.pdf-0-Gene_Name
Genes (19): ACTR5, ADGRL1, ADK, FLNA, G3BP1, IFT88, LRRC41, MAFG, MAP1LC3B, MAP4, PAQR6, PARP1, PATZ1, PEX1, POLD2, RABGAP1L, RIF1, SEC14L2, TBC1D19
